Paper: PMC9013259
Source: Rummagene, which extracts columns of genes from supplementary tables. Genes are given as human symbols even where the study used another organism, and not in the table's order.

Column: bctt-14-85.nxml--Transcription_Factor_TF
Caption: to IL-17-mediated signaling, including PPARG, CEBPA, MEOX1, KLF15, CD36, ZNF750, EZH2, HNF4A, and NR0B2 (**Table 2**)  Selection of the Transcription Factors Linked to Interleukin-17-Mediated SignalingPPARGCEBPA (=C/EBPα)MEOX1KLF15CD36ZNF750EZH2HNF4A (= farnesoid X receptor, FXR)NR0B2 (= SHP)
Genes (6): PPARG ZNF750 CD36 MEOX1 KLF15 EZH2
